Paper: PMC8440887
Source: Rummagene, which extracts columns of genes from supplementary tables. Genes are given as human symbols even where the study used another organism, and not in the table's order.

Column: Table2.XLSX-Sheet1-Unnamed_0
Caption: Click here for additional data file
Genes (25): BATF, C1QC, CARD6, CASP1, CCR8, CD74, COL8A2, FGL2, GIMAP4, HLA-DMA, HLA-DOA, HLA-DPA1, HLA-DPB1, HLA-DRA, HLA-DRB1, LAIR1, LILRB2, LMAN1L, MILR1, OSCAR, PILRA, PTPN6, SLC15A3, TRAF3IP3, TYMP

Column: Table1.XLSX-Sheet1-SYMBOL
Caption: Click here for additional data file
Genes (24): BATF, C1QC, CARD6, CASP1, CCR8, COL8A2, FGL2, GIMAP4, HLA-DMA, HLA-DOA, HLA-DPA1, HLA-DPB1, HLA-DRA, HLA-DRB1, LAIR1, LILRB2, LMAN1L, MILR1, OSCAR, PILRA, PTPN6, SLC15A3, TRAF3IP3, TYMP
